Paper: PMC3979061
Source: Rummagene, which extracts columns of genes from supplementary tables. Genes are given as human symbols even where the study used another organism, and not in the table's order.

Column: ar4369.nxml--Pro-inflammatory_interleukins
Caption: and late-stage OA patients was quantified for six pro-inflammatory and two anti-inflammatory cytokines (Table **1**)  Cytokine concentrations in synovial fluid from healthy subjects (n = 5, pooled), and patients with early- (n = 5) and late-stage (n = 5) osteoarthritisIL-6IL-1βIL-8IL-17ATNF-alphaIL-18Anti-inflammatory interleukinsIL-10
Genes (5): IL10 IL17A IL18 IL6 TNF
